Paper: PMC8135012
Source: Rummagene, which extracts columns of genes from supplementary tables. Genes are given as human symbols even where the study used another organism, and not in the table's order.

Column: ACEL-20-e13349.nxml--SYMBOL
Caption: more than 500 CpGs were hypermethylated in blood (at a significance threshold p < **1**)  Top 40 negatively and positively age‐associated CpGs in oocytePITX2HOXD8EN1DENND1AMKI67NOGSYNGAP1FOXO6HOXA6PROX1DMRT1MAFFIFFO2GPC3ARID1BERI3ZFHX3DMBX1LMO1ARHGAP15MAPKAP1POU4F3ETV5URI1TCF20FAM193BPMFBP1VRK1
Genes (28): SYNGAP1, GPC3, POU4F3, EN1, DMBX1, FOXO6, TCF20, MKI67, PITX2, PMFBP1, URI1, MAPKAP1, VRK1, DMRT1, LMO1, PROX1, ZFHX3, ARID1B, IFFO2, ARHGAP15, DENND1A, FAM193B, HOXA6, MAFF, NOG, HOXD8, ERI3, ETV5
